Paper: PMC12579238 (part 2 of 2)
Gene lists read by software from the paper's tables and supplementary files (Rummagene). Names were converted to human gene symbols, whatever the organism studied; row order is not kept.

Column: 41419_2025_8063_MOESM6_ESM.xlsx-Transcriptome_BD_vs_Cont-gene_name
Genes (589): CLVS1, SECISBP2L, ZFAT, TAF1, LPIN1, MIB2, PENK, ST6GAL1, FMN2, KCNAB2, TRIM28, NBPF20, KMT2B, MYO5B, NTSR1, AOX1, POC1B, MTCL1, AATF, SBF2, GSTM1, KCND1, THOP1, TUBGCP2, DPF3, NCDN, NRIP1, SMOX, EVI5L, MKNK2, CD47, CAPG, F3, PLCD3, EBPL, HMG20A, DUSP4, ARSL, UHRF1, MECR, DSTYK, SYNM, MMP1, COXFA4L3, GREM2, NPTX1, CLDN11, PDP1, PAMR1, VSNL1, SAA1, CYP2J2, GPBP1L1, FMR1, C1S, F2RL1, ZDHHC1, GAMT, SGSH, KDM4B, CHRD, PARP3, ZNF582, MGAT1, ACO2, TTC39C, AP2B1, CLGN, TMEM150A, DNM1, TRMT2A, C1R, USP19, GAK, ROPN1, RILPL2, LPXN, ZSCAN5A, STX3, PPIL3, GDAP1, FAM3A, GMPR, EXD2, ZNF74, CAMK2D, WIPI2, IVD, ZNF281, DNM2, VCF2, LAT, KHK, CCDC9B, RGS20, SLC26A11, NOL3, ZNF500, CACNB1, CAMKMT, CARS2, TCF12, ZNF227, TNFRSF11B, ACY1, KRTAP1-5, PIGN, ZMYM1, KIF13B, FAM8A1, PALB2, SULT1A1, ZFYVE19, MAGEH1, ZNRF1, TENM4, ACSF2, CPVL, COTL1, SLC25A29, LTN1, SCFD2, USO1, SMAD3, POSTN, SLC4A1AP, PRR7, APOO, SOX15, CLU, CACNA2D4, FAM120A, ATXN2, LRRC36, TIAM1, NABP1, JUP, SETX, FHOD3, CTNNBIP1, RANBP2, CCDC13, APOD, PAX8, PLAU, ARHGAP11A, ALKBH6, TRIM7, RBPJ, ID2, CDKN1C, CYB561, PSG5, MGARP, TAPBPL, IFIT2, CHLSN, PTPRK, RMP64, SIX2, LSAMP, MAP1LC3C, CTNNAL1, MAP4K4, EXOSC5, KLHL21, LRP6, RO60, CASP3, SYTL2, KCNMA1, RBM25, MTMR4, ECT2, ITPRID2, HMGA1, RHBDL1, SAXO2, AP1M2, CMBL, NUP58, TIPARP, KDM2B, DONSON, FBLN1, NFE2L3, APTX, CCK, PSG4, CENPF, PIK3R3, CDKN1A, NHSL2, DAP, TBC1D20, ITGA7, PRNP, KIZ, OLR1, TSPAN11, GBP2, PLXNB3, NBL1, SAMHD1, PAXIP1, CST4, TJAP1, IKBKB, MGMT, RAD51AP1, ZNF587, NOTCH2NLA, ATP6V1G3, TSEN54, TTC19, CEP97, PDK3, IFT54, HAGH, PIGG, RORA, ZNF385D, RUNX2, CCDC149, UBE3B, CD44, VMO1, LRBA, DNAAF2, D2HGDH, EDEM3, TJP2, TSPAN14, CDK14, POLM, DNMBP, PTGS2, CST1, ARHGAP19, KRT19, WNT5A, FOSB, SAMD4B, WWTR1, FPGS, TTL, ANKRD17, DNAJC5, SLC2A3, SOCS2, PLCB4, HPS5, UBE4A, QTRT2, WASHC2C, PEG10, RIN2, ARMC10, NUDT7, SAT1, HECTD1, SPG7, GTPBP2, CLEC2B, TEAD2, AXIN1, ATG9A, ABCC9, RNF135, NSUN5, VPS13C, ZFHX3, TEPSIN, HEXD, CARD10, PHLDA1, ADGRG1, ACSBG1, RAP1GAP2, UNC13B, INTS10, SLC12A9, C1D, PTEN, IGFBP3, AHR, CC2D1B, TMEM164, DVL1, PROM1, SPRY2, MAB21L2, IL13RA2, WLS, BOC, HMG20B, HOXB3, MAP3K7CL, TBCK, SPEG, CTF1, FUT8, PIKFYVE, PDE10A, IL33, SLC16A2, SEC14L2, CREM, SLC35B3, KIAA1217, CLMN, GATA2, SPRED3, PSMD5, PSD4, MSH2, FOXM1, PDGFC, AASDH, CPT2, AP1S3, SFXN2, PHF14, MIPOL1, HTR7, VAMP1, TGM2, TRAF3IP2, OR10G3, ZNF33A, MRPL12, BAZ2B, SNURF, TSLP, ZFX, ARHGEF28, SUCO, HAGHL, AGPS, LMBR1L, SEMA3B, ARHGEF12, C5orf46, ITGB4, DAGLB, CCDC106, GRAPL, KRT8, OSBPL6, PLPP2, FRYL, SLC7A14, DIRAS3, MCRIP2, RBL1, CACTIN, THSD4, NOL8, CAPN15, UBE3A, GCLM, CHRNA1, PWWP3A, AK5, ADSS1, MILR1, CASK, SETDB2, PERP, SEPTIN1, PRKD2, TP53, TCEAL7, NCOR1, BIRC3, TMEM158, ITGA10, DNLZ, HHEX, MED1, ZNF561, FAM161A, MAFF, DENND3, FLT3LG, CHPF2, PRCD, SGCA, CRABP1, SIPA1L2, SMG7, TANC1, LAMB3, CHN1, STC1, PARP6, DIO2, CERT1, GDF15, EFEMP1, LRRC58, C1QTNF1, MMP24OS, HRAS, RGS12, MAPK11, TEX29, FBXW4, PIGO, YPEL5, BDKRB2, FBXL2, TWF1, MCCC1, MTFR1L, SMARCA2, PPIP5K1, SFRP1, PTCH1, BBC3, ARHGAP21, STX17, DEPDC5, PITPNM1, APOL3, TYMP, FDXR, ATP6V0A1, PRR4, PTGS1, ZNF180, GALNT6, SFRP2, SCAP, GNAI1, LRRC23, CPT1A, KCTD3, NENF, MSX2, PROS1, EDA2R, FBXW11, HECTD4, DST, GRINA, C1orf50, MGP, NDRG2, ATP6V0E2, CCDC33, DGAT1, UBR3, ZNF586, TMT1A, AFF3, KANSL3, PRDM8, ZMAT3, AKAP9, WASF1, FANCD2, AUTS2, TRRAP, UPF1, SUGCT, ZNF880, TAF2, STIL, MIA, RAP2A, PRICKLE2, ZNF189, CFAP57, DIAPH2, NSMF, ATF7IP2, ZDHHC14, LRRC51, MME, C2orf92, SMAP2, TEX2, DPY19L1, TANGO2, MUC1, RIOK3, SKP2, PEX11G, PPL, DCAF4, ARRB2, COG4, DENND2A, HLA-A, CCDC178, STAU2, CHCHD2, COL9A3, AFG3L2, SNPH, FAH, TGFBR2, AGO1, CABIN1, SYNPO2, FCHO1, IGHMBP2, COMT, MDN1, CLK2, TNFRSF21, CNIH3, ZNF559, ATP13A3, CPEB2, CEP104, PKP2, MARK1, CERS4, HIPK1, ENPP2, GLRX, DBNDD1, TNPO2, SESN1, TBC1D22A, SIPA1, PTPRM, PRX, COL4A6, ITPK1, LTBP3, IGFBP6, PPP1R16A, SLC1A3, PRICKLE1, RHBDF1, TOX2, RAD54L, FURIN, DOCK7, GSTM2, C11orf65, PLA2R1, ETV1, HOMER3, TGFBR3, PDLIM4, KLHL5, RASSF8, SEMA6B, RAPGEF2, PTCHD4, HTT, TMTC1, GAS6, LRRC49, SLC12A5, RDH13, KLC4, MEIS3, FOXJ3, ATP6V1A, MAOA, SLC20A1, VEPH1, ESRRA, ZNF608, IGFBP5, DHX30, TOM1, PPP4R2, RND3, EGF, RRAGB, GDF5, PPP3CA, ANKRD29, SPIRE1, CCNJL, SLCO3A1, CLTB, PLEKHG5, ZNF37A, RSRC1, SRCAP, ARFGEF1, EXTL3

Column: 41419_2025_8063_MOESM6_ESM.xlsx-Transcriptome_BD_vs_Cont-gene_id_1
Genes (439): ARHGAP39, MIMS1, CD58, CTSH, ACTA2, ST6GALNAC3, OCLN, ZNF618, SERP2, COL4A2, FADS3, AMMECR1L, KLF7, PPIC, TULP4, RABEP1, SYT15, ST6GAL2, ANK2, UACA, STK32B, CDK6, LGMN, AGTPBP1, KIF27, CRYAB, EIF4EBP1, PHKB, EFHD1, MTCP1, STK38L, PRMT2IP, P3H2, SIRT4, ZNF267, ACADM, EMID1, CCNH, FABP5, PLCE1, SLC29A2, MATN4, ZG16B, FMNL3, FBLN5, SH2D3C, FBXL18, MYCBP2, GSTCD, VPREB3, ELN, FIBIN, SIMC1, TRAPPC13, MEOX1, ETS1, IGFBP7, LCAT, NPL, CRY2, SLC11A2, NUDT13, DSP, TREX1, POLR3G, FRZB, SPATA2, PHF20L1, NOX4, TRIM61, FBLN2, RASSF1, SLC25A43, PADI2, SIN3B, ADAMTS14, CKB, POLR2M, RAB33A, GSDMD, SAAL1, PARD6A, CRIP1, WFDC3, TPM1, TEKT3, FSTL3, AFDN, ALDH1L2, ITGA1, ADGRG6, PLAC9, PXDC1, JAG1, PPP6C, EXOC3L2, DMD, CERCAM, TCIRG1, DSC3, FHIP1B, PRSS35, MXRA5, ITGA11, PPT2, IGF2R, VCAM1, EIF2B5, ITPR3, ECM2, ULK3, ACSS1, SENP7, KIF20B, IL20RB, EAF2, BHLHE40, MICB, CACNB3, RPTOR, FKBP11, CLEC3B, H2AC16, ASTE1, TSC1, ADAMTS1, QPCT, MT1E, COL1A1, POLG, CEP126, OFD1, SLC12A2, INTS6L, LBR, AP4B1, SORBS2, RBP7, MOV10L1, GSE1, INKA1, THY1, TBKBP1, SDC2, ATP6AP1, PAQR4, HLTF, PTGIR, CEBPG, GZMK, TRIM36, RGS11, GRK4, TES, NXPH4, HSPA2, ANKRD52, DLGAP4, THBS2, FNDC3B, PDLIM1, A4GALT, S100A4, NAP1L3, GUCY1A1, DDIT3, FAP, CTH, ZC2HC1A, RPS4Y1, ADGRB2, TTLL4, NPR3, ZNF560, ZNF624, F11R, TP53I11, ZNF2, GABPB1, ZNF568, TIFA, COL5A2, PLAGL1, PCSK7, BRMS1L, PDLIM3, PTGFRN, SLC67A2, PLSCR4, WWP2, ZFYVE9, BET1L, TTC9, TCIM, NUPR1, PHC3, IPPK, NGF, HAPLN1, PPP1R8, TPD52L1, TFAP2B, H2AJ, DEF6, RMND1, IL32, PCSK9, FERMT2, REC8, CYB5R2, MIGA1, CRTC3, CBS, AOPEP, KDM1B, POMT1, SPP1, ACE2, CIP2A, MICAL1, LRRC32, C6orf132, LMCD1, CSPP1, L3MBTL3, WDR47, SUSD5, PABIR2, ZNF202, GGT5, IRF7, LBH, LURAP1L, POU2F2, COL3A1, DAAM1, FGB, MT1X, RCCD1, ZBED8, ARMCX5, SLC12A8, CSRP2, COL15A1, ZKSCAN7, NR4A1, PDGFRB, MPP3, NFATC3, BMP1, TMEM143, TENT2, MTMR2, PCK2, CDC45, AGT, BORCS6, RNF111, LDHD, IFT140, DBNDD2, STXBP4, C1orf198, TFPI2, GOLGA4, C19orf33, STC2, ABCA2, SCRG1, COP1, DSG2, ZNF398, SLC25A17, AMIGO2, VSIG10L, COL8A1, DES, HAPLN3, FGF5, DNAAF8, CD40, CTBS, IFRD1, TMEM106A, CLHC1, RAB15, MTPAP, H1-0, NFASC, TXNDC11, STK40, HAAO, KSR1, FGFR4, ABI3BP, IRAG1, C11orf52, ZNF550, ZNF317, PER3, ZNF714, KIT, ASPN, ASNS, ID3, FABP3, HDX, CREB3L1, GPC6, SHMT2, RIC8B, CDH7, SERINC2, ZCCHC14, IFITM2, PSPH, PSMG3, SLC1A5, LMO7, CCDC117, COXFA4L2, XRRA1, CBL, SULF1, ZBTB49, SPX, MDM4, SCG5, MYD88, HEY2, B3GALNT1, JDP2, PHGDH, GGTA1, BLNK, SPEN, APOBEC3D, TFPI, POT1, SERPINH1, ISLR, NTN4, FBXL12, HAVCR2, RSPH3, GGACT, EDN1, ZNF205, TRPC4, HES1, PRDM5, TBX18, MFAP4, MPP7, TVP23C, HACE1, CSNK1G3, PDE1C, TGFB1, SYT15B, GFRA1, IL11RA, DHX36, MCEE, PPP1R14A, ARHGDIB, ATAD2B, EDNRA, INTS7, CSNK1G1, ARHGEF5, ATP6V0A2, FABP4, PTBP2, MRM1, COL4A1, NNMT, COL5A3, SLC29A1, CLCN7, HTATIP2, ENTPD4, MATN2, MLKL, UPP1, MCAM, RASGRP2, FHIP2A, SLC25A26, PTGER4, TGFBI, HSPB6, PCDH1, DHRS9, COLGALT1, ELF3, ZNF211, FOXS1, TNMD, TMUB2, KCNMB1, POFUT2, CALCRL, KRT7, B3GALT2, MAPK6, ASS1, GPX7, STAT1, VRK1, PRKACB, SEPTIN5, IGF2, KRT81, ID4, KRABD3, KCTD15, ZNF275, AFG2A, HEY1, CNN1, APOC1, MICAL2, COL16A1, CCDC120, SRSF12, PRTFDC1, TINAGL1, NMRK1, IER3, TMEM220, OCRL, SPINT2, PSAT1, SPON2, AIF1L, FMN1, SPINT1, FREM1

Column: 41419_2025_8063_MOESM6_ESM.xlsx-Transcriptome_BD_vs_Cont-gene_name_1
Genes (437): KIF27, ELF3, FNDC3B, CDC45, XRRA1, TBKBP1, COL1A1, GPC6, FBLN5, NR4A1, IFRD1, CCDC117, EXOC3L2, DSC3, FKBP11, TCIRG1, PER3, PPP1R8, PAQR4, CTBS, WWP2, SCG5, MICB, MATN4, TFPI2, VSIG10L, TGFBI, ABCA2, AFG2A, FADS3, SERP2, SLC25A26, MATN2, TMEM143, KLF7, PPIC, CBL, RASGRP2, RNF111, FHIP1B, SRSF12, DMD, PSPH, PARD6A, DSP, ZNF267, CTH, ZNF624, ANKRD52, SLC29A2, INTS6L, QPCT, BMP1, AOPEP, TMEM220, ATP6AP1, C6orf132, FIBIN, SHMT2, ARMCX5, ACSS1, ID3, P3H2, NXPH4, PHGDH, PHF20L1, IL20RB, IGF2R, DBNDD2, ZNF568, MFAP4, UACA, SUSD5, ZNF211, GSTCD, NPL, HEY1, HSPB6, UPP1, SIMC1, PSMG3, BORCS6, B3GALT2, STK38L, HAAO, PRMT2IP, SORBS2, PRSS35, GPX7, ASTE1, GGT5, CD58, CIP2A, ID4, PRKACB, A4GALT, ADAMTS14, STK40, NNMT, SPEN, ARHGEF5, ARHGDIB, TRIM61, FAP, RAB15, IRAG1, PCDH1, WFDC3, ZNF398, FGF5, COL4A2, PCSK9, SIN3B, KIT, CRTC3, EIF2B5, BRMS1L, IFT140, STK32B, ZNF205, KDM1B, SAAL1, DAAM1, TENT2, RAB33A, FRZB, PPT2, B3GALNT1, HES1, TMEM106A, FABP4, POU2F2, NFASC, MCEE, GABPB1, ASPN, ASNS, SLC67A2, ZNF275, SEPTIN5, POMT1, SCRG1, SERPINH1, TRPC4, DES, ZC2HC1A, MT1X, PLAGL1, CALCRL, THBS2, IPPK, HDX, IFITM2, PCK2, FMN1, ETS1, KRABD3, JDP2, CDK6, FBXL12, PCSK7, KRT7, SPP1, GGACT, CLCN7, STC2, MTPAP, VPREB3, CBS, PXDC1, IL11RA, MTCP1, REC8, AIF1L, KCTD15, CCNH, PLCE1, MYD88, ZNF618, CEP126, ZBTB49, TTC9, H1-0, GGTA1, COL15A1, COL4A1, RSPH3, SYT15, F11R, CLEC3B, KRT81, SIRT4, MLKL, PTGER4, EAF2, BLNK, SLC12A2, OCLN, TTLL4, DLGAP4, RBP7, RMND1, ASS1, LMCD1, GSDMD, DEF6, KIF20B, SLC1A5, ATP6V0A2, SERINC2, HAPLN3, CERCAM, ARHGAP39, MOV10L1, GFRA1, TINAGL1, ISLR, DHRS9, WDR47, MT1E, DDIT3, C19orf33, NTN4, IGFBP7, TP53I11, ZNF550, NUPR1, SYT15B, OCRL, IL32, ST6GAL2, ALDH1L2, ATAD2B, MEOX1, ULK3, SPON2, CLHC1, RGS11, ZFYVE9, MIMS1, ELN, COL5A2, PDLIM1, BHLHE40, GOLGA4, FREM1, RPS4Y1, LCAT, INTS7, SDC2, FBLN2, AFDN, C11orf52, CREB3L1, MPP3, TPD52L1, DHX36, HEY2, LBR, TIFA, DNAAF8, CTSH, SLC29A1, IER3, TEKT3, ITGA1, TXNDC11, MYCBP2, PLSCR4, H2AC16, NGF, FHIP2A, COL16A1, PTGIR, ZNF202, ZNF317, FGB, VRK1, SENP7, COXFA4L2, ITPR3, LGMN, EDN1, TES, MCAM, ZCCHC14, RABEP1, JAG1, TGFB1, GUCY1A1, NFATC3, NOX4, PSAT1, HLTF, TNMD, ACE2, ACADM, C1orf198, FGFR4, MTMR2, LMO7, TMUB2, TFPI, LURAP1L, FERMT2, COLGALT1, S100A4, MXRA5, OFD1, FABP3, BET1L, PRTFDC1, POT1, VCAM1, CSNK1G3, ZBED8, PPP6C, HTATIP2, POLG, PDLIM3, LRRC32, SLC25A17, ZNF714, ECM2, ANK2, ENTPD4, PPP1R14A, FBXL18, ZG16B, AGTPBP1, CYB5R2, SPINT2, IRF7, PHC3, CKB, ADGRG6, TBX18, ABI3BP, SLC12A8, CEBPG, RPTOR, HAPLN1, MICAL1, CACNB3, SPX, FMNL3, PDE1C, STXBP4, CRY2, MDM4, SLC11A2, TPM1, LDHD, NMRK1, ADGRB2, MPP7, ZKSCAN7, FABP5, CRYAB, LBH, IGF2, AP4B1, ITGA11, EMID1, PADI2, DSG2, POLR2M, CSPP1, CCDC120, RASSF1, APOC1, MIGA1, INKA1, RIC8B, AGT, THY1, TRIM36, TSC1, TULP4, ADAMTS1, PABIR2, SPINT1, CDH7, CRIP1, FOXS1, HACE1, APOBEC3D, STAT1, EDNRA, ACTA2, HSPA2, NAP1L3, TRAPPC13, POFUT2, RCCD1, GRK4, PDGFRB, NUDT13, EFHD1, PHKB, KSR1, POLR3G, ZNF560, PTBP2, COL3A1, TCIM, COL5A3, AMMECR1L, MICAL2, SULF1, TREX1, TFAP2B, H2AJ, HAVCR2, GSE1, CSRP2, EIF4EBP1, AMIGO2, TVP23C, L3MBTL3, SLC25A43, ZNF2, SPATA2, MRM1, PRDM5, PLAC9, MAPK6, CD40, SH2D3C, ST6GALNAC3, CNN1, PTGFRN, GZMK, FSTL3, CSNK1G1, COL8A1, KCNMB1
